Gene lists read by software from the paper's tables and supplementary files (Rummagene). Names were converted to human gene symbols, whatever the organism studied; row order is not kept.

Genes (41): FAS, PERP, BAX, CCNG1, CCNE1, MAPK14, CCND1, CYCS, IGF1, SFN, COP1, CHEK1, TP53, CASP8, PPM1D, GADD45G, STEAP3, CCND2, PIDD1, MDM2, CASP9, ATM, SERPINE1, CDKN1A, IGFBP3, CASP3, SIRT6, SIAH1, TSC2, ATR, GTSE1, ZMAT3, APAF1, SESN3, SHISA5, MDM4, EI24, RCHY1, PTEN, BID, CHEK2
Column: evy273.nxml--Gene
Caption: network (p63, mapk14, and sirt6) as noted above, for a total of 45 orthologs (**table 1**)  p53 Network Genes, Gene Names, and Number of Focal Species Used for Each GeneATMATRMAPK14CHEK1CHEK2MDM2MDM4SIRT6P53P63CDKN1ACCND1CCND2CCNE1SFNGADD45GGTSE1FASCASP8BIDPIDDBAXEI24SHISA5PERPZMAT3SIAH1CYCAPAF1CASP9CASP3IGFBP3IGF1PTENTSC2SERPINE1SERPINb5P48 (DDB2)RRM2bSESN3STEAP3RFWD2RCHY1CCNG1PPM1D

Paper: PMC6406535
